Paper: PMC9335361
Source: Rummagene, which extracts columns of genes from supplementary tables. Genes are given as human symbols even where the study used another organism, and not in the table's order.

Column: table4.xlsx-ORPHAcode-Unnamed_2
Caption: Click here for additional data file
Genes (1716): AAAS AAGAB AARS1 AARS2 AASS ABAT ABCA12 ABCA5 ABCA7 ABCB11 ABCB4 ABCB7 ABCC8 ABCC9 ABCD1 ABCD4 ABCG8 ABL1 ACAD8 ACAD9 ACADM ACADS ACADSB ACADVL ACAT1 ACE ACER3 ACO2 ACOX1 ACSF3 ACTA2 ACY1 ADA ADA2 ADAM17 ADAMTS10 ADAMTS13 ADAMTS18 ADAMTS3 ADAMTSL4 ADAR ADAT3 ADCY5 ADGRV1 ADK ADNP ADORA2A ADSL ADSS1 AEBP1 AFF2 AFF4 AFG3L2 AGA AGGF1 AGPAT2 AGPS AGT AGXT AHCY AHDC1 AHI1 AICDA AIFM1 AIP AIPL1 AK1 AK2 AKT1 AKT2 ALAD ALAS2 ALDH18A1 ALDH4A1 ALDH5A1 ALDH6A1 ALDOB ALG1 ALG12 ALG13 ALG2 ALG3 ALG6 ALG8 ALG9 ALK ALMS1 ALPL ALX1 ALX3 AMACR AMH AMMECR1 AMN AMPD1 AMT ANAPC1 ANGPT1 ANK1 ANKRD11 ANO3 ANO5 ANO6 AP1B1 AP1S3 AP2M1 AP2S1 AP3D1 AP4S1 AP5Z1 APC APOA2 APOE APOL1 APRT APTX AR ARG1 ARHGEF10 ARHGEF6 ARHGEF9 ARID1B ARL6IP1 ARL6IP6 ARSA ARSB ARSG ASCC1 ASL ASNS ASPA ASPH ASPSCR1 ASS1 ASXL1 ATCAY ATF1 ATIC ATL1 ATM ATN1 ATP13A2 ATP1A3 ATP2A1 ATP2A2 ATP2C1 ATP6AP2 ATP6V0A2 ATP7B ATP8A2 ATP8B1 ATPAF1 ATR ATRX ATXN10 ATXN2 ATXN3 ATXN7 AUH AXIN2 B3GALT6 B3GAT3 B4GALNT1 B4GALT7 BAG3 BANF1 BAP1 BBS5 BCAP31 BCKDHA BCKDHB BCKDK BCL10 BCO1 BCOR BDNF BEST1 BFSP2 BHLHA9 BICD2 BLK BLM BLOC1S3 BLOC1S6 BLVRA BMP4 BMP6 BMPER BNC2 BOLA3 BPGM BPNT2 BRAF BRAT1 BRCA2 BRCC3 BRD4 BRWD3 BSCL2 BSND BTD BTK BUB3 C1QTNF5 C2CD3 C4B C6 C9 CA12 CA5A CABP4 CACNA1A CACNA1C CACNA1D CACNA1F CACNA2D1 CAD CAPN1 CAPN3 CARD11 CARD14 CARD9 CARMIL2 CARS2 CASP8 CASQ1 CASR CAST CAT CAV1 CAV3 CBFA2T3 CBL CC2D2A CCDC174 CCDC22 CCDC88C CCN6 CCND1 CCNQ CCT5 CD151 CD27 CD40 CD59 CD79A CD8A CDC73 CDH11 CDH23 CDIN1 CDKL5 CDKN2C CDON CEBPA CENPF CEP126 CEP19 CEP290 CERKL CERS1 CETP CFAP70 CFD CFI CFTR CHD1 CHD7 CHEK2 CHKB CHM CHMP1A CHRNB2 CHST14 CHST6 CHST8 CHSY1 CIDEC CISD2 CIZ1 CKAP2L CLCF1 CLCN4 CLCN7 CLDN1 CLDN19 CLIC2 CLIP2 CLN3 CLN5 CLN8 CLP1 CLPB CLTCL1 CNOT1 CNOT2 CNTNAP1 CNTNAP2 COASY COG1 COG2 COG4 COG5 COG6 COG7 COG8 COL10A1 COL12A1 COL13A1 COL1A2 COL27A1 COL2A1 COL4A1 COL4A5 COL4A6 COL5A1 COL6A1 COL6A2 COL6A3 COL7A1 COL9A2 COL9A3 COLEC11 COMP COPA COQ2 COQ4 COQ6 COQ8A COQ9 CORIN CORO1A CPA6 CPAMD8 CPAP CPLANE1 CPOX CPS1 CPT2 CRB1 CREB3L1 CREBBP CRIM1 CRKL CRPPA CRTAP CRX CRYAA CRYBA4 CRYBB1 CRYBB2 CSF1R CSF2RB CSF3R CSPP1 CTDP1 CTH CTNNA1 CTNNB1 CTNND1 CTNS CTSA CTSC CTSF CTSK CUL4B CWF19L1 CXCR2 CYFIP2 CYLD DAB1 DAG1 DARS1 DARS2 DBH DBT DCAF17 DCAF8 DCC DCLRE1C DCN DCXR DDC DDHD2 DDIT3 DDOST DDRGK1 DDX11 DDX41 DDX59 DEAF1 DEK DEPDC5 DGAT2 DGKE DHCR24 DHCR7 DHH DHODH DHTKD1 DHX37 DICER1 DIS3L2 DISC1 DLAT DLEC1 DLK1 DLL4 DMGDH DMXL2 DNA2 DNAAF2 DNAJB2 DNAJC12 DNAJC19 DNAJC21 DNAJC3 DNAJC6 DNASE1 DNM1L DNMT1 DOCK2 DOCK7 DOCK8 DOLK DONSON DPAGT1 DPH1 DPM1 DPM2 DPM3 DPYS DSP DST DSTYK DUOX2 DYM DYNC1H1 DYNC2H1 DYRK1B DYSF EARS2 EBP EDA EDAR EDN1 EED EFHC1 EFNB1 EFTUD2 EGF EGR2 EIF2AK3 EIF2AK4 EIF2B2 EIF2B4 EIF2B5 EIF2S3 EIF4A3 ELAC2 ELMO2 ELN ELOVL4 ELOVL5 ELP1 EMC1 EMD EMILIN1 EMX2 ENAM ENG ENPP1 ENTPD1 EP300 EPAS1 EPG5 EPHX1 EPM2A EPOR EPS8L3 ERBB3 ERCC2 ERCC4 ERCC5 ERCC6 ERCC6L2 ERF ERGIC1 ERLIN1 ERLIN2 ESCO2 ESR1 ETFA ETFB ETV6 EXOC6B EXOSC2 EXT2 EXTL3 EYA1 EYA4 F5 F8 FA2H FADD FAM20A FAM20C FAN1 FANCB FAR1 FARS2 FARSB FAS FASTKD2 FAT4 FBLN1 FBLN5 FBN1 FBXL4 FBXO7 FDPS FDXR FECH FERMT1 FEZF1 FGA FGB FGD1 FGF14 FGF16 FGF23 FGF3 FGF5 FGFR1 FGFR2 FGFR3 FGG FH FIP1L1 FKBP10 FKBP14 FKRP FKTN FLCN FLI1 FLNA FLNC FLT3 FLT4 FLVCR1 FLVCR2 FMR1 FN1 FOXA2 FOXD3 FOXE1 FOXE3 FOXF1 FOXH1 FOXI1 FOXN1 FOXP2 FPR1 FRAS1 FREM2 FRG1 FRMD4A FRMD7 FRRS1L FSHB FSHR FTCD FTO FZD2 FZD4 FZD5 FZD6 G6PC3 GAA GABBR2 GABRA1 GABRA3 GABRD GABRG2 GAD1 GALE GALK1 GALM GALNS GALT GAMT GAN GARS1 GATA2 GATA3 GATA4 GATA6 GATAD2B GATM GBA1 GBA2 GCH1 GCK GCLC GCM2 GDAP1 GDF2 GDF3 GDF5 GFAP GFER GFI1B GFM1 GFM2 GGCX GGT1 GH1 GHR GINS1 GJA8 GJB3 GJC2 GLA GLB1 GLE1 GLI1 GLI3 GLIS3 GLRX5 GLYCTK GM2A GMPPB GNAL GNAS GNAT2 GNB4 GNE GNMT GNPAT GNPTAB GNPTG GNS GORAB GOSR2 GP1BB GPAA1 GPC1 GPC4 GPI GPKOW GPNMB GPR143 GPSM2 GREB1L GREM1 GRHL3 GRHPR GRIA3 GRID2 GRIN2A GRM1 GRN GSC GSR GSS GTPBP3 GUCA1A GUSB GYS1 GYS2 GZF1 H6PD HAAO HACE1 HADH HADHB HAL HAMP HAX1 HCRT HDAC4 HDAC6 HDAC8 HDC HELLS HERC1 HERC2 HEXA HEXB HGD HGSNAT HHAT HIBCH HIKESHI HINT1 HLCS HMBS HMGCL HMX1 HNF1A HNF4A HNRNPK HOGA1 HOXB1 HPD HPGD HPRT1 HPS4 HPS6 HSD11B2 HSD17B10 HSD17B3 HSD17B4 HSD3B7 HSPA9 HSPB8 HSPD1 HSPG2 HTR1A HTT HYAL1 HYCC1 HYLS1 IARS1 IARS2 IBA57 IDH2 IDS IDUA IER3IP1 IFIH1 IFNGR1 IFNGR2 IFRD1 IFT140 IFT172 IFT57 IFT80 IGBP1 IGF1 IGFALS IGHMBP2 IGSF3 IKBKB IKBKG IKZF1 IL10 IL11RA IL12A IL23R IL7R INF2 ING1 INHBA INPP5E INPPL1 IQCE IRAK4 IRF5 IRF6 IRF8 ISCA1 ISCA2 ISCU ISG15 ITCH ITGA7 ITGB4 ITGB6 ITK ITPA ITPR2 IVD JAGN1 JAK1 JAK3 JAM3 JPH3 KANK2 KARS1 KAT6A KAT6B KATNB1 KCNH1 KCNJ11 KCNJ13 KCNJ5 KCNJ8 KCNK9 KCNMA1 KCNN3 KCNN4 KCNQ3 KCTD1 KCTD17 KCTD7 KDM1A KDM5C KDM6A KDSR KERA KHK KIF11 KIF14 KIF15 KIF1A KIF1B KIF1C KIF22 KIF23 KIF5A KIF7 KIFBP KIT KL KLC2 KLF1 KLHDC8B KLHL3 KLHL7 KMT2A KNG1 KNSTRN KPNA7 KPTN KRAS KRIT1 KSR2 KY KYNU L2HGDH LACC1 LAMA2 LAMA3 LAMA5 LAMB1 LAMB2 LAMC3 LAMP2 LAMTOR2 LARP7 LARS2 LAS1L LBR LCAT LCK LCT LDHA LDHB LEMD3 LEPR LFNG LHCGR LHX3 LHX4 LIAS LIG4 LIN28B LIPE LIPI LIPT1 LIPT2 LMAN1 LMBR1 LMBRD1 LMNA LMNB2 LONP1 LOXL1 LPIN2 LPL LRBA LRIG2 LRMDA LRP2 LRP5 LRPAP1 LRPPRC LRRK2 LRSAM1 LTBP3 LYST LYZ LZTR1 MAB21L2 MAFB MAG MALT1 MAN2B1 MANBA MAP3K7 MAPKAPK3 MAPRE2 MARS1 MARS2 MASP2 MASTL MAT1A MBD5 MBTPS2 MC1R MC4R MCCC2 MCEE MCM4 MCM9 MCOLN1 MCPH1 MDM2 MECOM MECR MED12 MED17 MED25 MEGF10 MEGF8 MEN1 MET MFN2 MFRP MFSD8 MGAT2 MGME1 MGMT MGP MICU1 MIPEP MKKS MKS1 MLC1 MLPH MLX MLYCD MMAA MMAB MMACHC MMP19 MMP2 MMP21 MMP9 MMUT MNX1 MOCOS MOCS1 MOGS MORC2 MPC1 MPDZ MPI MPV17 MPZ MRPL3 MRPL44 MRPS16 MRPS22 MRPS7 MSH2 MSH3 MSH6 MSMO1 MSTO1 MTAP MTHFR MTM1 MTMR14 MTMR2 MTO1 MTOR MTPAP MTR MTRFR MTRR MTTP MUTYH MVK MYB MYBPC1 MYCN MYD88 MYH14 MYL1 MYMK MYO5B MYO6 MYOC MYOT MYPN NAA10 NAB2 NADK2 NAGA NAGLU NAGS NALCN NANOS1 NARS2 NAXD NAXE NBAS NBEAL2 NBN NCF2 NDE1 NDP NDUFA2 NDUFAF3 NDUFB11 NDUFS1 NDUFS2 NDUFS4 NEB NEDD4L NEFL NEK1 NEK9 NF2 NFIA NFKB1 NFKB2 NFU1 NFXL1 NGF NGLY1 NHEJ1 NHS NIN NIPA1 NIPAL4 NIPBL NKX3-2 NOD2 NONO NOP56 NOS1 NOTCH2 NOTCH3 NPC1 NPHP1 NPHP3 NPHS1 NPRL3 NR0B1 NR1H4 NR2F2 NR3C1 NR3C2 NRXN1 NSD1 NSD2 NSDHL NSMCE2 NSUN2 NT5C3A NTHL1 NTRK1 NUP88 NXN OAT OCA2 OCLN OCRL ODC1 OFD1 OGDH OGG1 OPA1 OPA3 OPHN1 OPLAH ORC4 OSMR OSTM1 OTC OTUD6B P2RY12 P3H1 P4HB PABPN1 PAFAH1B1 PAH PALB2 PANK2 PARK7 PARN PATL2 PAX3 PAX8 PBX1 PCBD1 PCCB PCDH12 PCDH19 PCK2 PCLO PCNA PCNT PCSK1 PCSK9 PDE10A PDE4D PDE8B PDGFRA PDGFRB PDHB PDHX PDP1 PDSS1 PDSS2 PDX1 PDYN PEPD PER2 PEX1 PEX10 PEX12 PEX14 PEX5 PEX6 PEX7 PFKM PGAM2 PGAP1 PGK1 PGM1 PGM3 PHACTR1 PHEX PHF6 PHF8 PHGDH PHKA2 PHKB PHKG1 PHOX2A PHYH PICK1 PIGA PIGG PIGL PIGM PIGN PIGO PIGT PIK3C2A PIK3CA PIK3CD PIK3R1 PIK3R5 PIKFYVE PITX1 PITX2 PITX3 PKLR PKP1 PKP2 PLA2G6 PLAA PLAG1 PLAT PLCG2 PLEKHG4 PLEKHM2 PLG PLOD2 PLPBP PLXND1 PMM2 PMPCA PMPCB PMS2 PNKD PNKP PNPLA2 PNPLA3 PNPLA6 PNPO PNPT1 POC1A POGLUT1 POLA1 POLD1 POLE POLG POLH POLR1A POLR1C POLR3A POLR3B POLR3H POMGNT1 POMK POMP POMT1 POMT2 POP1 POPDC1 PORCN PPARG PPOX PPP1CB PPP1R15B PPP2R5D PPP3CA PPT1 PQBP1 PRDM12 PRDM16 PRDM8 PREPL PRG4 PRKAR1A PRKAR1B PRKCG PRKD1 PRKDC PRKRA PRLR PRMT7 PRODH PROK2 PROP1 PROS1 PRRT2 PRX PSAP PSAT1 PSEN1 PSENEN PSMD12 PSPH PTCH1 PTCH2 PTF1A PTH1R PTPN11 PTPN22 PTPN3 PTPRC PTRH2 PTS PUF60 PURA PUS1 PUS3 PXDN PYGL QARS1 QRICH1 QRSL1 RAB27A RAB3GAP1 RAB3GAP2 RAB7A RAC2 RAD50 RAG1 RAI1 RANBP2 RARS2 RASGRP2 RB1 RBBP8 RBCK1 RBM10 RBM15 RBM28 RBM8A RBP4 RBSN RECQL4 REEP1 REEP2 RELN REN RERE RET RETREG1 REV3L RFC1 RFT1 RFX6 RFXAP RGS9BP RHAG RHO RHOH RINT1 RIPK4 RLBP1 RMND1 RNASEH1 RNF113A RNF13 RNF216 RNF43 RNPC3 ROGDI ROR2 RORC RPIA RPL10 RPL21 RPL26 RPN1 RPS14 RPS20 RPSA RRAS RRM2B RS1 RSPO1 RSPO2 RSPRY1 RTN2 RTTN RUBCN SACK1H SACS SALL2 SALL4 SAMD9L SAMHD1 SAR1B SARDH SARS1 SARS2 SASH1 SATB2 SBF1 SBF2 SC5D SCARF2 SCN1B SCN4A SCP2 SCYL1 SDHA SDHB SDHC SEC23A SEC23B SECISBP2 SELENBP1 SELENOI SELENON SEMA3D SEMA5A SEPSECS SERAC1 SERPINC1 SERPINE1 SERPING1 SERPINI1 SETBP1 SETD2 SETD5 SF3B1 SF3B4 SFXN4 SGCA SGCB SGCD SGCG SGO1 SGPL1 SGSH SH2B1 SH2B3 SH3BP2 SH3PXD2A SH3PXD2B SH3TC2 SHOX SHPK SHROOM4 SIGMAR1 SIK1 SIL1 SIRT6 SKIC2 SLC11A2 SLC12A1 SLC12A3 SLC16A2 SLC17A5 SLC18A2 SLC19A2 SLC19A3 SLC1A1 SLC1A3 SLC1A4 SLC20A2 SLC24A5 SLC25A1 SLC25A12 SLC25A19 SLC25A24 SLC25A26 SLC25A46 SLC26A2 SLC27A4 SLC29A3 SLC2A2 SLC30A9 SLC33A1 SLC34A2 SLC35A1 SLC35A2 SLC35A3 SLC35C1 SLC35D1 SLC38A8 SLC39A13 SLC39A14 SLC39A4 SLC39A8 SLC3A1 SLC40A1 SLC45A2 SLC46A1 SLC4A1 SLC4A11 SLC52A2 SLC52A3 SLC5A2 SLC67A1 SLC6A17 SLC6A18 SLC6A2 SLC6A3 SLC6A5 SLC6A8 SLC6A9 SLC7A7 SLC7A9 SLCO2A1 SLITRK6 SMARCA2 SMARCAL1 SMARCD2 SMARCE1 SMCHD1 SMN1 SMO SMOC1 SMOC2 SMPD1 SMPX SMS SNAI2 SNAP29 SNRPB SNX14 SOS1 SOST SOX10 SOX17 SOX18 SOX2 SOX3 SOX5 SPAST SPATA7 SPG11 SPG21 SPG7 SPP1 SPRED1 SPRTN SPRY4 SPTB SQSTM1 SRC SRCAP SRD5A3 SRP54 SRP72 SRPX2 SS18 SSR4 ST3GAL5 STAC3 STAMBP STAR STAT2 STAT3 STIL STING1 STK11 STN1 STRA6 STRADA STT3A STUB1 STX16 STXBP1 SUCLA2 SUCLG1 SUFU SUGCT SUMF1 SUOX SVBP SYN1 SYNE1 SYT1 SYT14 TAB2 TAF1 TAF2 TAFAZZIN TALDO1 TANGO2 TAP1 TARS2 TAT TBC1D24 TBC1D7 TBCD TBCK TBP TBX1 TBX15 TBX22 TBX4 TBX6 TBXA2R TBXT TCAP TCF12 TCF4 TCN2 TCTN2 TDP1 TEAD1 TECPR2 TELO2 TENM1 TENM4 TERT TET2 TFAP2A TFAP2B TFB1M TFE3 TFG TGDS TGFA TGFBI TGIF1 TH THAP1 THBD THOC2 THOC6 THPO THRB THSD1 TIMM50 TIMM8A TINF2 TKFC TKT TLL1 TLR3 TMC8 TMCO1 TMEM126A TMEM127 TMEM165 TMEM231 TMEM43 TMEM67 TMEM70 TMPRSS15 TNFAIP3 TNFRSF11A TNFRSF11B TNFRSF1A TNFRSF1B TNNI3K TNNT1 TNPO3 TOE1 TOMM40 TONSL TOP2B TOP3A TP53 TP63 TPK1 TPM2 TPM3 TPO TPP1 TPP2 TPRKB TRAPPC11 TRAPPC12 TRAPPC2 TRDN TREH TRH TRIM32 TRIM37 TRIM44 TRIP11 TRIP4 TRMT10C TRMT5 TRMU TRNT1 TRPM6 TRPS1 TRPV4 TSC2 TSEN54 TSFM TSHR TSHZ1 TTBK2 TTC19 TTC21B TTI2 TTPA TUBGCP4 TUFM TWIST1 TWIST2 TWNK TXN2 TYK2 TYR TYROBP UBA1 UBB UBE2A UBE3A UBE3B UBIAD1 UBR1 UBTF UCHL1 UFM1 UMPS UNC13D UNC80 UPB1 UROC1 UROD UROS USB1 USP18 USP7 USP8 UTP4 VAC14 VANGL1 VANGL2 VARS2 VCP VHL VIPAS39 VKORC1 VMA12 VMA21 VMA22 VPS11 VPS13A VPS33A VPS37A VPS4B VRK1 VSX1 VWF WARS2 WASHC5 WDPCP WDR19 WDR35 WDR36 WDR45 WDR48 WFS1 WNT1 WNT10A WNT3A WNT4 WWOX XDH XIAP XK XPA XPNPEP2 XYLT1 XYLT2 YAP1 YARS1 YEATS2 ZBTB18 ZBTB20 ZC4H2 ZDHHC9 ZFHX4 ZFR ZFTA ZFYVE26 ZIC1 ZIC3 ZMPSTE24 ZNF335 ZNF365 ZNF462 ZNF592 ZNF750 ZSWIM6

Column: table4.xlsx-ORPHAcode-Unnamed_3
Caption: Click here for additional data file
Genes (533): ABCA12 ABCA7 ABCB11 ABCC8 ABCC9 ABCD1 ABCG5 ABL1 ACD ACE ACVRL1 ADAM9 ADAR ADCY6 AGK AGRN AIP ALDH7A1 ALG14 ALK AMPD3 AMT AP1S1 AP4E1 APC2 APOE ARMC5 ARSA ASB10 ASCL1 ASXL1 ATL3 ATM ATOH7 ATP10A ATP5F1E ATP6V1E1 B3GALNT2 B3GALT6 BCKDHA BCKDHB BCOR BCR BEST1 BMP15 BMPR1B BMS1 BPTF BRAF BRCA2 BUB1 C4B C8B CABP4 CACNA1A CACNA1F CANT1 CASQ2 CASR CAV1 CAV3 CBL CCBE1 CCM2 CCR6 CD109 CD40LG CD79B CDAN1 CDC45 CDK4 CDKL5 CDKN1A CDON CEP290 CEP78 CFAP300 CFAP43 CFI CHD2 CHEK2 CHN1 CHRNB1 CIB1 CIBAR1 CLCF1 CNPY3 CNTN2 CNTNAP2 COL1A2 COL25A1 COL2A1 COL4A2 COL4A5 COL4A6 COL6A1 COL6A3 COL8A2 COL9A2 COL9A3 COLEC10 COPB2 COQ2 COQ6 CPLANE1 CPT2 CRADD CREB3L2 CREBBP CRIPTO CRTAP CRYAA CRYBB2 CSF1R CSNK2B CTBP1 CTHRC1 CTNNB1 CTSH CUBN D2HGDH DAXX DCLRE1C DCTN4 DEAF1 DISP1 DKC1 DMRT1 DNAH9 DRD3 DSE DUOX2 DVL3 DYNC2H1 DYNC2LI1 EDARADD EFEMP1 EFL1 EHHADH EIF2B1 EIF2B2 EIF2B3 EIF2B5 ELN EML1 ENG EOGT EOMES ERCC1 ERCC4 ERCC5 ERCC8 ERF ESPN ETFB ETV1 ETV6 EZH2 FANCM FAS FASLG FBN1 FBXO38 FGB FGF3 FGFR1 FGFR2 FGFR3 FGG FKBP10 FKRP FKTN FLAD1 FLNC FLRT1 FLT3 FN1 FOXC1 FOXE1 FRAS1 FTSJ1 FZD5 GABRA1 GABRD GABRG2 GALNT3 GARS1 GATA2 GATA3 GATA4 GDF3 GGCX GH1 GIGYF2 GJA3 GLDC GLI3 GLRA1 GNAS GOPC GP1BB GP9 GPR101 GPR143 GRHL3 GRIN2A GRIP1 GRN GTF2H5 GTF2IRD1 GUCY2D HABP2 HACE1 HIC1 HJV HPGD HPS1 HPS3 HPSE2 IDH2 IFT122 IFT172 IFT88 IL10RA IL12A IL23R IL2RB INPP5E INPP5K INPPL1 IRAK1 IRF5 IRF6 ITGA8 ITGB6 KCNH1 KCNJ11 KCNJ5 KCNQ3 KDR KDSR KEAP1 KIF1A KIF1B KIF21A KIF7 KIT KMT2A KMT2D KRAS LAGE3 LAMC2 LARGE1 LAS1L LCA5 LIG4 LMNA LMOD3 LRP5 LRP6 LSS LTBP3 LYRM7 MALT1 MAP3K7 MAPK1 MC1R MC2R MCCC1 MCFD2 MCM6 MECOM MEN1 MEOX1 MET MFN2 MIB2 MICOS13 MIF MLH1 MLLT3 MMP14 MPL MPZ MRPS22 MSH2 MST1 MTHFR MVK MYCN MYF6 MYO1H MYO5B MYO7A MYORG MYPN NADSYN1 NALCN NBAS NBN NCF1 NDE1 NDP NDUFAF4 NDUFS1 NDUFS2 NEB NEK1 NEK8 NFKB2 NIPBL NOD2 NONO NOTCH3 NPHP1 NPHP3 NPHS2 NPRL2 NR0B1 NTRK1 NUP214 OFD1 OPA1 P3H2 PALB2 PARK7 PAX8 PBRM1 PCCA PCNT PCSK9 PDE6C PDGFRA PDGFRB PDGFRL PDX1 PER3 PERP PEX1 PEX11B PEX12 PEX26 PEX7 PGAP3 PHKG2 PI4KA PIEZO1 PIGA PIGW PIK3CD PIK3R1 PITX2 PKD1L1 PKD2 PKP2 PLCB4 PLEKHM1 PLXND1 PMVK PNKP PNPLA6 PODXL POFUT1 POLE POLG POLR1D POLR3B POMGNT1 POMT1 POT1 POU1F1 POU6F2 PPARG PPIB PRDM6 PREPL PRKAR1A PROP1 PRRT2 PSAP PSAT1 PSEN1 PTCH1 PTF1A PTGIS PTPN11 PTPN2 RAB23 RAB3GAP1 RAB3GAP2 RAD51 RAG2 RAPSN RB1 RDH5 RELA RELN RELT REST RET RFX5 RGS9 RHD RMI2 RMP64 RNASET2 RNF213 RNF6 ROBO2 ROBO3 ROR2 RPGRIP1L RPS28 RRM2B RTN4IP1 RUNX1 S1PR2 SALL2 SBDS SCN2B SCN3B SCN8A SDHB SDHC SEC23B SEC24C SEC24D SEC63 SEMA3C SEMA3E SF3B1 SGCE SHOC2 SIGMAR1 SIX3 SIX5 SKI SKIC3 SLC25A46 SLC29A3 SLC3A1 SLC49A4 SLC4A1 SLC6A1 SLITRK1 SMARCA5 SMARCD1 SMARCE1 SMCHD1 SNAI2 SNRPE SORL1 SOST SOX10 SOX2 SOX3 SPRY4 SQSTM1 SRPX2 STAT3 STAT6 STING1 STOX1 STXBP2 SUFU SYNE2 TACC1 TAF15 TBC1D24 TCF12 TCF20 TCF4 TERT TET2 TFE3 TGFB3 TGIF1 THBD TICAM1 TLL1 TMTC3 TNFRSF11A TNFSF11 TP53 TP63 TPM2 TPM3 TRAF6 TRAPPC11 TRIM71 TRIP4 TRMT10A TRMU TRPM7 TSC2 TSEN2 TUBGCP6 TWNK TXNL4A UBA5 UBB UBE3A UNC45B UPF3B USP8 VANGL1 VANGL2 VEGFC VLDLR VPS33B VPS45 VPS53 WASHC5 WDR11 WDR19 WDR35 WEE2 WFS1 WNT1 WNT10B WNT3 WRAP53 XPC XPNPEP3 XRCC4 YAP1 YARS2 ZBTB24 ZIC4 ZMPSTE24 ZNF365 ZNF423 ZNHIT3

Column: table4.xlsx-ORPHAcode-Unnamed_4
Caption: Click here for additional data file
Genes (301): ABCB4 ABCC8 ABCG8 ACTN1 ADAMTSL2 ADRA2B AGRN AHI1 ALDH18A1 ANGPTL6 ANK1 ANKS6 AP4M1 APOE ARHGAP31 ARID2 ASH1L ATAD1 ATF6 ATOH7 ATP1A3 ATPAF2 AXIN1 B3GALNT2 BAZ1B BCKDHB BCR BFSP2 BICC1 BLNK BMP4 BRCA2 BSCL2 BUB1B C8G CA8 CACNA1D CALR CAV1 CBFB CC2D2A CCR6 CD2AP CDC73 CDCA7 CDH23 CDK4 CDON CEP290 CEP41 CFAP65 CHD2 CHD8 CHEK2 CHRND CIB2 COL6A2 COL8A2 CRPPA CRTAP CRYBB1 CRYBB2 DAG1 DBT DDB2 DEPDC5 DHDDS DHH DISP1 DLL4 DMXL2 DNAAF6 DNAH9 DOLK DYNC2I1 ECE1 EDARADD EFHC1 EGR2 EIF2B1 EIF2B2 EIF2B3 ENG ERCC3 ERCC6 ERCC6L2 ERCC8 ESR2 ETFDH ETV4 ETV6 EXOSC3 FAT4 FBLN5 FGA FGF20 FGF23 FGFR1 FGFR3 FKRP FLAD1 FLII FLNA FLT1 FLT4 FOXC1 FOXE1 FOXE3 FOXH1 FREM2 FSHR GABRD GATA4 GBA1 GJA8 GLDC GLI1 GMPPB GNAI3 GRIN2A GRN GUCA1A HCRT HPS5 HSF4 IFT122 IFT140 IFT54 IL10 IL17RD IL23R IL2RB IL7R IMMP2L IQCB1 IRF5 ITGB6 JAM2 KCNJ8 KCNT1 KIF20A KIF7 KIT KMT2A KRAS KYNU LAMA3 LARS2 LHX4 LMOD3 LRP5 LRRK2 LSS LZTFL1 LZTR1 MAFB MAP1B MAP2K1 MAPK10 MCAT MED12 MEN1 MFRP MIB1 MID2 MLH1 MMP21 MPL MTHFR MYBPC1 MYBPC3 MYOD1 MYPN NCF4 NCSTN NDP NDUFAF6 NDUFB11 NDUFB8 NDUFV1 NELFA NF2 NOD2 NPC1L1 NR2F2 NSD1 NTN1 NUMA1 NUP214 NYX OPTN ORC1 P3H1 PALB2 PALLD PANK4 PAX4 PDE11A PDGFRA PDGFRB PDZD7 PEX16 PEX2 PEX6 PHC1 PIGV PITPNM3 PLAT PLK4 PMS2 POGLUT1 POLG2 POLR1C PPIB PPM1B PRKCSH PRPF8 PSEN2 PTCH1 PTCH2 PTPN2 RAD51 RANBP2 RB1 RBBP8 REN RERE RFXANK RLBP1 RNASEH2C RNF139 RPL35A RRAS RSRC1 RTEL1 RUNX1 SBDS SCN1B SCN3B SCN8A SDHAF1 SDHB SELENON SETD5 SLC18A3 SLC4A1 SLC6A9 SNCB SPIDR SPTAN1 SPTLC1 STXBP1 SUFU SYNE1 SYNJ1 TBC1D20 TBK1 TBX1 TBX20 TBX4 TBXT TCF12 TERT TFE3 TG TGFB3 TGIF1 TINF2 TMC1 TMEM127 TMEM43 TMEM67 TNFSF12 TNPO3 TOP2A TP53 TP73 TPM3 TRDN TSEN15 TSHR TTC21B TWIST1 TYMP UNC13A UNC93B1 UVSSA VANGL1 VANGL2 VHL VSX2 WDFY3 WDR11 WDR4 WNT10A WNT10B WNT5A WWOX XRCC2 ZIC1 ZNF423

Column: table4.xlsx-ORPHAcode-Unnamed_5
Caption: Click here for additional data file
Genes (196): ABCC9 ACD ACTL6A ADAMTS9 AGK AIPL1 ALG2 ANGPTL3 ANKLE2 ANKS3 AP4B1 APPL1 ARFGEF2 ARV1 ARVCF ATP5F1D BCR BNC1 BRAF BRCA2 BSCL2 C8A CACNA2D1 CAMK2A CARS1 CBX2 CDC6 CEP152 CEP41 CFAP251 CFL2 CHRNA1 CHRNE CIITA COL12A1 COL1A2 CRIPTO CRYBB2 CTNNB1 DEPDC5 DISP1 DNAL4 DSP DSTYK DTNA DUSP6 DYNC2I2 DYNC2LI1 EDA EDC3 EIF2B2 EIF2B3 EIF2B4 ELAC2 ELMOD3 ELN ENG EPAS1 ERAL1 ERCC2 ERCC4 ETFA ETFDH ETV6 EXOSC9 F5 FAN1 FGFR3 FH FIP1L1 FKTN FMR1 FOXRED1 FRMPD4 FZD4 GATA6 GCK GJA3 GJA8 GLI3 GUF1 HACD1 HMCN1 HSF4 HSPBAP1 IFT27 IFT52 IL10 INPP5E KCNQ3 KDF1 KIAA0319L LARGE1 LETM1 LHX3 LIG4 LMNA LMO1 LRRC8A LTBP3 LZTR1 MKS1 MMEL1 MSH6 MUSK NANOS1 NCF4 NDUFB9 NEB NPHP3 NR1H4 NR4A3 NTRK2 NUP205 OSGEP PALB2 PDGFRB PEX13 PEX5 PEX6 PGAP2 PKD1L1 POC1B POMGNT1 POMK POMT2 PPIB PRDM16 PROK2 PROP1 PRPH PSEN1 PTCH1 PTCHD1 PTPN11 PTPN2 RET RFC2 RHO RNASEH2A ROBO1 RPS15 RTEL1 RUNX1 SAMD12 SCAPER SCN1B SDHB SDHC SEPSECS SERPINF1 SFPQ SH2B3 SKI SLC17A8 SLC25A1 SLC5A5 SMARCE1 SMC1A SMO SORL1 SPP1 SRP54 STK36 STN1 STRA6 STXBP1 TARDBP TARS1 TBX1 TBXT TCTN1 TERT TET2 TGFB3 TGFBR3 TMEM216 TMEM43 TMEM98 TP53 TPM1 TRAF3 TRDN TRPM7 TSR2 TWIST1 TWNK UCHL1 USH1C VANGL1 WDR19 WDR81 WWOX XRCC2 YME1L1 ZBTB16

Column: table4.xlsx-ORPHAcode-Unnamed_6
Caption: Click here for additional data file
Genes (134): AARS2 ACTA2 AK9 AKT1 ALK ANKS6 AP3B2 ARF1 ARL13B ATR BAP1 C5 CACNA1C CALR CCND1 CDH15 CDT1 CEP120 CFAP298 CHD7 CIB2 CLPP COL1A2 CRIPTO CRPPA CRYAA CSRP3 DISP1 DKC1 DSP DUSP6 EGF EIF2AK4 EIF2B1 EIF2B2 EIF2B4 EIF2B5 ERCC3 EXOSC8 FAM149B1 FANCG FGFR1 FIP1L1 FLCN FOXH1 GATA6 GJA8 GRIK2 GTF2E2 GUCY2D IFIH1 IFT43 IFT80 IRF5 ITGA7 KIT KRAS LARGE1 LHCGR MC1R METTL5 MYCN NDUFAF2 NDUFS6 NEUROD1 NME7 NPHP1 NPHP4 NR0B1 NTRK2 NUP107 NUP133 NUP93 P2RX2 PAX9 PCDH15 PCDH19 PDE6B PEX10 PEX19 PEX3 PIGG PIGW PIK3CA PIK3R1 PODXL POMT1 POMT2 POU2AF1 PPARGC1A PRDM16 PRSS56 PSEN1 PTPN2 RAB28 RAD51 RAD54L RET RP2 RPS19 RTEL1 RUNX1T1 SALL2 SCN2B SDCCAG8 SDHB SGCD SHANK2 SLC18A3 SLC25A32 SMARCC2 SMC3 SOS1 SPEF2 SRGAP3 STAT3 STXBP1 TACC3 TBK1 TBL2 TCTN2 TDRD9 TFEB TGFB3 TGIF1 TMEM138 TP53 TRMT1 TSPAN12 UBAC2 WDR35 WFS1 WNT1 ZNF711

Column: table4.xlsx-ORPHAcode-Unnamed_7
Caption: Click here for additional data file
Genes (103): AGTPBP1 AKAP9 AKT1 ALK ARL11 ARL2BP ARMC2 AXIN2 BBS2 BLK C9 CACNA1C CDH2 CDON CEP290 CFAP52 CHRND CRBN CREB3L1 CRX DISP1 DOCK8 DPF2 DPP9 DYNC2I2 EDA EIF2B4 ELN ERCC5 FGFR1 FKBP10 FKRP FLNA FLT3 FOXH1 FREM2 FSHR GJA3 GJA8 GMNN GMPPB HDAC8 INHA INVS KLF11 LMNA LRIT3 MFAP5 MGMT MPLKIP MSH2 MYB MYO7A NDUFA6 NDUFS7 NEXN NRXN1 PARS2 PDE6D PEX10 PEX16 PEX19 PIGL PIGQ PITX2 PJVK PLK4 POMT1 PRCC PRKAR1A PSEN2 PTCH1 PTPN11 RAD51C RAG1 RLIM RNASEH2B RPL35 RSPH9 SDHA SIK1 SLC9A7 SMAD9 SPRY4 SSBP1 SYNJ1 TACC3 TAF15 TBC1D8B TCTN1 TERF2IP TERT TEX11 TINF2 TMEM231 TP53RK TSC2 UBE2T USB1 USF3 USP45 VIM WDR62

Column: table4.xlsx-ORPHAcode-Unnamed_8
Caption: Click here for additional data file
Genes (78): ACD ARID1A ATP11A BBS4 BCORL1 BMP15 BRIP1 BSND C7 CASP8 CENPE CEP152 CEP83 DALRD3 DEAF1 ERCC2 ERCC4 FANCD2 FBXO31 FGF8 FKBP10 FLT3 FOXH1 GDI1 GNB3 HNF1A IFT140 INPP5E KCNJ13 KCNK3 KRAS LZTR1 MAT2A MEIOB MSH5 MSH6 MUSK MYBPC3 NCF1 NDNF NDUFA13 NDUFS3 NHP2 NHS NUP107 NUP85 PEX2 PEX3 PEX5 PIGP PIK3CA PKP2 PLN POMT2 PRPF6 PSEN1 RAG2 RASA2 RET RPS7 RSPH1 RUNX1 SCN1B SDCCAG8 SMC1A SNTA1 SOD1 SP7 TECTA TGFA TMEM216 TNFAIP3 TP53 TTLL5 UNC45B VPS13C WDR45 WNT10A

Column: table4.xlsx-ORPHAcode-Unnamed_9
Caption: Click here for additional data file
Genes (66): ABCC1 ABCC8 ANK2 ARMC9 BFSP1 CACNA1F CDKL5 CHEK2 DNASE1 DNMBP DOCK3 DRC4 DYNC2H1 ESRRB FAM13A FGFR1 FKRP FLRT3 GAPVD1 IKZF1 IQCB1 KCNB1 LRP6 MED25 MGMT NCAPD3 NDUFAF5 NDUFV1 NEK1 NPHP4 NSMF NUP155 PAX9 PEX11B PEX14 PEX19 PGRMC1 PINK1 PMS1 POMK PPARG PSMC3IP RAD51C RANGRF RAPSN RPL15 RRAS2 SDHC SERPINF1 SIK1 SIX3 SOX4 TACC1 TAFAZZIN TCAP TERT TMEM231 TMEM38B TP53 TPM1 TRAF7 TRIM32 TSPAN7 TUB ZBTB16 ZMYND11

Column: table4.xlsx-ORPHAcode-Unnamed_10
Caption: Click here for additional data file
Genes (52): ABCC9 ACTN4 AKAP9 B9D1 BCR CDK6 CEP120 CHRNA1 COL4A1 DIAPH2 DLG3 FANCC FGF8 FGFR1 FLNC GUCA1A HNRNPH1 IFT54 IRF6 KCNJ11 KIAA0319L KMT2E MLH3 NDUFS3 NDUFS7 NF2 NHS NPHP1 NUS1 ODAD4 OPTN PAX8 PEX13 PEX16 PIGA PKP2 PRKN PTPRQ RAB11A RAD51D RPS17 SDHAF2 SIPA1L3 SIX3 SLC26A5 SLC45A1 SNRNP200 SOS2 SOX10 SPARC SPATA7 TMEM67

Column: table4.xlsx-ORPHAcode-Unnamed_11
Caption: Click here for additional data file
Genes (42): ABL1 ANOS1 ATF6 BBS7 BRIP1 CEP135 CFAP410 COCH CSPP1 DCPS DDX6 DLST DYNC2I1 EIF4ENIF1 FGF8 FGFR1 HNF4A IRAK1 KIZ LAMA4 NDUFAF5 NECAP1 ODAD1 PEX1 PEX26 PEX5 PIBF1 PLCE1 PNPT1 POMGNT1 RAD50 RDH12 RPS10 SCN4A SDHA SEMA3A STXBP1 SYP TAL1 TCF4 TRIM24 VCL

Column: table4.xlsx-ORPHAcode-Unnamed_12
Caption: Click here for additional data file
Genes (38): ALG13 B9D1 BARD1 CDK19 CDK5RAP2 CEP290 DCC DMXL2 FANCA FKTN GCK GDF9 GLT8D1 GUCY2D IDH3A JPH2 LRRC51 MDH2 METTL23 MLLT10 NDUFAF2 NDUFV2 PAX5 PEX1 PEX11B PEX14 PTPRO PXK RD3 RET RPS24 RSPH4A SCN1B SUMO1 TAF1A TMEM67 TRAPPC4 TRPM3

Column: table4.xlsx-ORPHAcode-Unnamed_13
Caption: Click here for additional data file
Genes (34): ARHGAP24 B9D2 BAG3 BBS10 CACNB2 CC2D1A CFAP418 CHD7 CLCN4 CRB1 CSPP1 DIAPH3 DMC1 ETS1 FAM161A FANCL GRXCR2 KNL1 MAX MYT1L NCOA4 NDUFA11 NDUFA2 NEK10 PBX1 PEX10 PEX2 PEX26 POMGNT2 RPL31 SZT2 TBK1 TLX1 ZMIZ1

Column: table4.xlsx-ORPHAcode-Unnamed_14
Caption: Click here for additional data file
Genes (28): ANKFY1 B3GALNT2 BPTF CEP104 CFAP410 CIC DNAAF11 FGFR1 FIGLA GLE1 HOMER2 KIF14 LCA5 MKKS NDUFS2 PEX12 PEX3 PTCHD1 RP9 RPL18 RXYLT1 SLMAP TIMMDC1 TPM1 TPRN TRIM33 WWOX XRCC2

Column: table4.xlsx-ORPHAcode-Unnamed_15
Caption: Click here for additional data file
Genes (23): ASPM B4GAT1 BBS9 CCNF FANCF FGF8 GABRG2 GOLGA5 HFM1 HGSNAT HYLS1 KIF1A LRRC56 MYH14 NDUFS4 NUP37 PSMD12 RBM20 RPL27 SLC19A3 TMIE UPF3B ZC3H14

Column: table4.xlsx-ORPHAcode-Unnamed_16
Caption: Click here for additional data file
Genes (22): CEP120 DNAAF19 EMP2 FANCI FRRS1L HIVEP2 LIPT1 MAK MCM8 MED12 MKS1 MYO3A MYT1L NDUFS2 NEXN PCM1 POU4F3 PPP3CA RPL11 SEMA3A TARDBP TRAPPC14

Column: table4.xlsx-ORPHAcode-Unnamed_17
Caption: Click here for additional data file
Genes (19): AGBL5 ARL6 CAP2 CPAP GJB3 KDM5B LPAR4 MBOAT7 MKS1 NDUFA12 NDUFV2 NUP160 OTOG POF1B RFWD3 RPS15A RSPH3 SYNJ1 VCP

Column: table4.xlsx-ORPHAcode-Unnamed_18
Caption: Click here for additional data file
Genes (16): AARS1 CCDC40 CEP63 COQ8B DYNC1H1 ECHS1 FANCE FOXRED1 GPSM2 MCM2 NTRK1 PRPF3 RPS26 SDHA TTC8 WASHC4

Column: table4.xlsx-ORPHAcode-Unnamed_19
Caption: Click here for additional data file
Genes (16): ADA2 ANLN CSRP3 DHX38 MBD5 NDUFA13 NSUN2 NUBPL OTOA PET100 SLC44A4 SLX4 STIL STXBP1 WDPCP ZMYND10

Column: table4.xlsx-ORPHAcode-Unnamed_20
Caption: Click here for additional data file
Genes (16): CCDC6 CD164 CFAP418 FANCB MCIDAS NDUFA10 NDUFB10 PRPF4 PRSS12 RPL5 SCN8A STXBP1 TAF13 TCAP TMEM132E TRPC6

Column: table4.xlsx-ORPHAcode-Unnamed_21
Caption: Click here for additional data file
Genes (12): BBS1 CRYM DNAH9 FANCM GATAD1 MYO1E NDUFAF6 NDUFB3 NTRK2 PDE6A PGAP1 SLITRK6

Column: table4.xlsx-ORPHAcode-Unnamed_22
Caption: Click here for additional data file
Genes (9): CACNA1A DNAH5 MED23 NDUFAF8 NUP133 PLN RBP3 TRRAP USH1C

Column: table4.xlsx-ORPHAcode-Unnamed_23
Caption: Click here for additional data file
Genes (8): CFAP221 EZR GIPC3 GUCA1B INF2 MYO6 NDUFA1 PPCS

Column: table4.xlsx-ORPHAcode-Unnamed_24
Caption: Click here for additional data file
Genes (8): DRC2 ESPN MYBPC3 NDUFAF3 NPHS1 NRL TNIK WFS1

Column: table4.xlsx-ORPHAcode-Unnamed_25
Caption: Click here for additional data file
Genes (8): CLIP1 DIABLO DNAAF4 MSRB3 NDUFAF1 NUP107 PRPF31 VCL

Column: table4.xlsx-ORPHAcode-Unnamed_26
Caption: Click here for additional data file
Genes (6): CCNO KDM5B MYO7A NARS2 NEK2 TMPO
